Paper: PMC7303129
Source: Rummagene, which extracts columns of genes from supplementary tables. Genes are given as human symbols even where the study used another organism, and not in the table's order.

Column: 41467_2020_16546_MOESM8_ESM.xlsx-Data_S5-Unnamed_7
Caption: than in pRCC1 (Wilcoxon test P-value = 0.03 for SNVs and P value = 0.6**5**)  Supplementary Data 5
Genes (18): ETV5 NF2 SPEN FAT1 SMARCB1 PALB2 NUP214 FBXW7 RBM15 MAP3K1 ROS1 EP300 MET KDM6A SETD2 PBRM1 FAS CTCF

Column: 41467_2020_16546_MOESM15_ESM.xlsx-Data_S12-Unnamed_7
Caption: tumor in pRCC1 (P value = 1.07 × 10−3, Wilcoxon rank test, Supplementary Data **12**)  Supplementary Data 12
Genes (220): DLG2 CAST SPECC1 TMCO1 MPG LTBP2 DNAJC16 ITGB5 NPR1 RABGAP1L SCARF2 PIK3C2B ACO2 RASAL2 INHBC MAPK8IP3 PHF21A SLC36A2 SNX27 EPHA7 KCNIP4 TTC38 MAPK12 CD101 RIT1 MAB21L3 SPRR2F CAMK2D CA5B CEP131 FUT3 PPP2CB AMBRA1 HPSE2 PGPEP1 SHROOM3 ZNF346 HSD17B12 LRIG2 CD2AP KLHL18 ADGRL2 TMTC1 DGAT2 EWSR1 THEM4 SP7 KIAA0825 COP1 SIPA1L3 BRIP1 ARHGEF33 PLPP1 INA PSMD4 JAGN1 GRIK5 LIMA1 ELANE NOSIP EPB41L5 ANK2 GSR TBC1D22A SMURF2 NCF2 CCDC30 PTPRT FRMD5 OTULINL CAB39 SCYL3 STK39 TRPM8 SLC2A13 FHL1 MAN1A2 SMOC2 MPRIP UCK2 EIF4ENIF1 CLDN14 ROBO2 FBXO36 DIPK1A SYCP1 FAM171B CSDE1 KIF26B TSTD3P PARD3B GON4L FBXO16 ERN1 MTA3 MAU2 DDAH1 ZNF283 PHTF1 BIN3 XPR1 LRRC8A PSEN1 POLR2E ZNF157 ALPL PNKP KDM4C PXK ASXL2 PUDP CACNA1D CTNND2 PAMR1 PHIP MAGI2 GPR161 SLC4A1AP ZNF395 ALK DCAF6 TAFA1 NEGR1 MAP4 TRIM63 BCL3 TADA2A RSRC1 HELZ KATNBL1 RPRD2 NAA10 PLAUR SLC30A2 NT5C2 PROX1 IMMP2L FAM227A RAB11FIP5 GPHN ABLIM1 LEPROTL1 FGD6 YAP1 COXFA4L2 RBFOX1 HDAC6 THBS1 ITPR1 CACNG3 ALPK1 ACADS MAB21L4 AHRR GRIK2 CCSER1 CTBP2 DAG1 GPATCH2 EFNA5 STRN4 GRID2 RBM26 TBL1X CREB3L1 CMBL MR1 TEAD1 NCAPG2 DNAH5 ATF6 MAN2A2 CFAP61 GNA15 RANBP3 VGLL4 NRXN3 LLGL2 SLC25A26 RAD51B RPGR SLC11A2 FHIT DHRS13 HK3 DMD NAALADL2 BCAR3 CUEDC2 GLO1 TMBIM6 LMAN2 TOPAZ1 EPHA2 NR3C2 MYO1E LMNA AUTS2 IGSF3 BABAM2 MAGI3 TSPAN1 CYP27A1 NRG1 ABI3BP RCC1 PTK2B MET RSPO3 CDC42EP1 PDE7B ID1 ANKS1B DISC1 MACROD2 NBPF1 NFATC1 PDE4A FKBP1B ASCC3

Column: 41467_2020_16546_MOESM15_ESM.xlsx-Data_S12-Unnamed_12
Caption: tumor in pRCC1 (P value = 1.07 × 10−3, Wilcoxon rank test, Supplementary Data **12**)  Supplementary Data 12
Genes (213): MAGI2 KIF26B MAN2A2 SLC2A13 NAALADL2 NTM SUN5 ASPSCR1 AHRR DUSP4 DPP6 VKORC1 PHYHD1 CSDE1 MDM4 ADK MPRIP PATZ1 WNT10A SHROOM2 ARHGAP36 TEX14 SPAG17 ROBO2 PPP1R3F RAB11FIP5 APOBEC3F ZFYVE19 NRXN3 DLGAP1 ANKS1B CYSTM1 ASCC3 C1orf21 TFEB IL9R RPGR PTPN22 KCNAB1 SHROOM3 FCHSD2 ZNF563 PRKAG2 CTBP2 SAP30BP NEGR1 CD2AP HNRNPDL PXK NLGN1 HCFC1 ARL3 TMTC1 CNTNAP2 PARD3B SSX2IP SYCP1 ZNF157 CFAP100 DHX35 ING5 SLC25A26 HMMR SH3BP1 MACROD2 RANBP3 NGEF RGL1 TBXAS1 VARS1 GAB2 ALPK1 KIF13B AP2M1 RUNDC3A MARK3 LEPROTL1 PSMD12 STAC3 ABI3BP TMEM218 PFDN1 PEAR1 CD101 NRG1 RAB5IF SPPL3 ZNF611 RUNX1T1 CCT8 DMD CHRNA2 PHIP FRMD5 RASAL2 TOPAZ1 IL17RE MR1 SFI1 RNF128 GRIK2 ARPC5 BAZ2B PTK6 TGFBR2 RALYL SBNO2 LRIG1 UAP1 TTI2 RBBP6 GATAD2A PLCD3 CERS6 DISC1 GRID2 IGF2BP3 PASD1 ATG4D MPG PPIH PTPRT ADD3 GPATCH2 DGAT2 NBPF1 GRM8 PUDP DHDH NME7 ERN1 STXBP5L SMOC2 LUC7L3 NLK KMT2C DCAF6 XPR1 MAP2K2 GPHN TCF7L1 DNAJC17 RPRD2 MET PPP2CB TOP6BL THSD7A DNASE1L2 PNKP ATF6 GPA33 FAM117B TSTD3P USP35 CACNA1G C2orf42 KDM4C RSRC1 PIWIL4 HPSE2 FGD6 PI4KA TNFRSF10B CSDC2 SMYD2 DIAPH2 NFATC1 PRR12 PQBP1 RBFOX1 SMG7 RNPS1 DPF1 DDAH1 COP1 FHL1 SLC34A1 KIAA0825 TSPAN1 EPHA7 NME1 SGSM1 SOS1 SEMA4A SPECC1 AUTS2 KATNBL1 RCOR1 PSMG2 EFNA5 ST3GAL5 CACYBP STRN BDP1 POF1B WDR45 SIK3 CLDN14 PDE7B PCBP2 KLHL18 ACO2 DCLK2 ASXL2 CCSER1 LIMA1 SF3B6 LMAN2 CTNND2 PPIP5K2 CAB39 ITPR1 KCNIP4

Column: 41467_2020_16546_MOESM10_ESM.xlsx-Data_S7-Unnamed_1
Caption: single tumors from three rarer subtypes. We used a previously reported Bayesian Dirichlet process, DPClust1**7**  Supplementary Data 7
Genes (7): C6 C4A C2 C7 C5 C9 C3

Column: 41467_2020_16546_MOESM7_ESM.xlsx-Data_S4-Unnamed_3
Caption: across tumors were 1.21/Mb and 0.18/Mb, respectively: on average, 1.00/Mb and 0.18/Mb for pRCC1; 1.**4**  Supplementary Data 4
Genes (994): ADRB2 IQSEC1 XKR7 CALML4 CD180 FBRS FANCI CCDC107 KMT2E RFX4 MLLT1 VPS9D1 ARAF PRICKLE1 MUC16 MAGI1 INTS4 NDC1 NUP210 RMND1 INPP5K ACSM2A KCNT2 RYR1 OR52J3 KATNIP USP45 EYA1 BRSK1 ARHGAP21 SUPT6H FRA10AC1 FCSK NLRX1 PDS5B ZNF626 CAPRIN1 ATM TUBGCP2 ZNF425 AQP7 MYMK IRF2BP2 FOXL1 DDX18 FBN1 TEX15 NGDN PSME4 UGT1A1 MAP3K13 CPT2 IPO7 NIPBL DNAJC11 LCT FBXO5 USP2 SMARCA2 CD1C TTC39C LGR6 MYSM1 PPIG DNAJC27 OIT3 AMOT TBC1D28 GFOD1 TBX18 ANK3 KCNK7 ACTB ZNF716 PLA2G12B ANO6 PNPLA6 TUBB4B EIF4H ARIH1 SETD2 C1orf94 LIMCH1 UTRN GRIN2B KLHL9 CYP7A1 CYP51A1 MED12 CCDC148 AVEN PCED1B OMD DMXL1 TMEM17 APEH CACNA2D1 NCKAP5 PPFIA1 GALE PTCHD3 ZNF284 ZNF354B PEX3 RGL3 MIGA2 ISLR ZNF205 TTLL11 PFAS TMC1 HTR1D AGR2 DLGAP4 ZNF154 SMG6 ACSL5 N4BP2L2 FNDC1 ARAP3 MEPCE OCLN SPATA2L DHX33 PAGR1 REV3L FBXO43 SORL1 PCDHB8 SLC5A10 ZNF106 CDH12 TEAD4 ZNF732 POM121 POU2AF3 FZD8 POTEE RTBDN SPRED3 ADAMTS5 MAPK9 FBXO11 NRXN3 IREB2 GNA11 LDLRAD3 SPAG4 FARP2 RIPK4 DOCK10 KCNA10 AARS2 WNT2 TAF4 AGAP6 SPMIP7 SEMA6A HES6 SELPLG DNMBP HAUS6 UNC13B HEATR1 KEL SHLD2 FLNC MFSD6 CACNA2D2 AGGF1 C10orf90 MRPL16 ZNF41 SPIC SIGLEC9 ARHGAP28 ABLIM3 CDC14A FGFR3 SORBS1 EFNA5 HACD4 CD320 TRPM8 CARS2 DNHD1 SYDE1 EML6 UNC45A TOP2A SCML2 TRIM25 MRPL44 VIRMA FMO4 SPART LRP1 CFAP53 UNC79 SLC22A11 LGR5 KCNA6 ACTR10 AHRR BAIAP2L2 PALM2AKAP2 DSG3 MED15 NBPF14 AQP2 TLK2 PLA2G4C SPATS2 PHYHIP GMPPA EDEM2 PAK5 UBQLN2 RTEL1 SENP2 DDO HUWE1 POLL PKHD1L1 ADCY7 EXD1 FAR2 PLPPR1 ESPL1 ADGRA3 RAPGEF6 LAMA4 KLRG1 SPPL3 ERBB3 ARK2N PBRM1 LMBRD1 HMCN1 ANKHD1 ADRA1D AMY2B FUT2 KLK14 CNGA3 ZSCAN20 APC2 TNFRSF8 C20orf141 ALPK2 PLPPR5 SPESP1 CDK18 TRPM3 AFAP1 B4GALNT3 ZNF324 KIAA1217 TRIM27 CROCC MTUS1 USP10 NEFH HIPK1 WDR11 LRPPRC ACMSD RNF128 MYH15 SPTBN5 NFE2L3 ERCC8 REV1 C7orf25 HPD KANSL1L CPOX SPEM2 ZNF831 IFT122 SCN8A CFAP43 RAB6B NKX2-1 HMCES SLC43A1 ARHGAP10 SCN2A MTBP CORO1C MEP1A PGAP1 GSG1 CALHM1 AGXT CCP110 DDX60 ANO2 ZNF225 PDHB GCNT4 CDRT15 ZBTB41 SLC27A6 KALRN CHN1 GLI4 IDH1 GIT1 PCDHA12 VPS41 DMD RDH11 FBXL19 MXRA5 TRAPPC10 MS4A18 ETF1 GRB14 HMGCR KLF16 CHORDC1 MRPL11 TSC22D2 SLITRK2 TPBG AGTR1 TAS2R16 NWD2 CSMD2 RANBP17 STX10 BAZ1B FOXD4L1 SPAG5 APH1A RHBDL1 NEB KCNA1 ATP6V1A LHX5 WDR37 TENM4 SLITRK6 NDUFAF3 ICAM1 CAND1 SOS2 FSTL4 DBX2 BIRC3 DKC1 PLCG1 ARID1B OBSL1 RNF123 GRIA1 MED24 ZNF506 SIT1 OR8K3 LHCGR RSBN1L PEX16 PRRC2C LTBP4 ZGRF1 VWA3B SLC6A18 MNX1 MPND SPTA1 ARL15 GTPBP1 SLC4A5 DCAF8 RBM27 PCDHGB6 TJAP1 SALL1 PTPN9 ANKRD36C IGF2R GRIN3A IRS1 LRP3 PCSK4 EEF1G MAP4K2 TP53RK HIPK2 RELN TBC1D15 RPRD1A PRELP LRP6 AK1 BORCS6 NDNF POGZ NUP155 SNX15 CACNA1D ROCK2 ZNRF1 RFPL1 MYH1 SREBF1 EPS8 ANK1 PTCHD1 USH2A AHI1 PF4V1 KRIT1 GTF2E2 TRMT44 SLC22A1 TRAPPC6B KCNMB3 RET MYC FBXO31 HEXD FHDC1 TEPSIN ATF5 ZKSCAN4 CUBN FUBP3 SAPCD2 DYTN CD96 ANKRD62 ZBTB9 FKBP10 NTSR1 GOLGA8M GLDC MTUS2 IGFN1 APOB KAT8 TDRD12 RANBP6 CNTNAP2 ANKRD20A1 UNC5D PRDM6 TMEM169 CRYBG2 RASGRP2 BHLHE41 LMTK3 YJU2B SLC29A1 ERN1 SLC4A11 NPTXR CHST1 ZDHHC1 KCND2 HEXB NSMCE2 SESN1 SNRPD3 STOX2 IGLON5 LRBA ZMYM5 SH2D4A LAMP1 LAMA3 ARHGEF37 RAPGEF4 APTX SLIT2 KIF20A CYP2A13 FAM187A MRPL10 PNMA8A TSHZ1 FMR1 GLRA2 MCIDAS SMARCB1 SLC4A9 PRLR RALGDS MBD3L3 CCL19 ESRP2 POLR3A FBXO38 MEFV PVALB SMARCA4 LACTBL1 SHANK2 CASP9 PGM2L1 MYT1L PLA2G4B ECD MINAR1 CDHR3 RANBP3L SLC25A5 SYTL4 CDKL3 KCNQ1 SLFN12L CADPS BUD31 BCCIP COL24A1 CECR2 PCM1 CYTH3 NEK3 ZFP82 MDM2 ADAM18 BRD3 VPS28 GCNT3 ADNP NPFFR1 LRRC37A3 CA10 TRMT1L SORCS3 MTSS1 RAD51AP2 PLSCR4 MORC4 TREM1 ERC2 NFE2L2 LMTK2 HAND2 MLLT10 KMT2B UBTD2 R3HCC1L TAF7L MIDEAS ATAD2B ADGRE2 TMTC3 ZNRF3 BSPH1 TNS3 ATP1A3 PTPN22 PRPF8 MET CPNE6 PTK6 SLC1A6 ZCCHC2 BPIFA3 CDH26 ZNF7 OR4K5 ERCC4 ITIH6 COL12A1 GSN MON2 SF3B2 UTP20 UBAP2 NALF1 DRAXIN TRDN STXBP4 SNX33 LAMC2 DCP1A SERINC4 PPHLN1 MAP3K19 FLNB ABCC8 LAX1 SGCB ERAP2 TTYH2 BRD7 ZNF558 PER2 MALRD1 EEF1A1 ZNF821 ZNF460 HIBCH SPMIP8 CELSR3 KCNK9 TNXB ZNF729 SETX ODF2L GRAMD1A SEMA6D XRRA1 SARM1 HELZ2 EIF5B BCLAF1 ATP2A2 APOBEC4 BSDC1 MEX3D NKX6-2 TH FKBP8 CLEC19A MCM10 LARP4B ABCB9 SCN1A PKHD1 FBXO3 CYP11A1 NF2 RIMS1 STAT2 LPAR3 TYSND1 CACNA1I DYNC1H1 ANO4 DNAJC14 GDF9 SLC9C1 TRIM63 SLC47A1 HSPA2 TBX1 KMT2C YARS2 RP1L1 RIMKLB SLC39A5 CACNA1E ITGAM RPS13 PTPRH NCKAP1 TRABD2B TAGLN PTPRC IQCH NEGR1 KCNA5 ZNF541 GABBR1 TOM1L2 ABCC6 FABP2 EMILIN2 SACK1H ZNF570 RNF19A CNNM2 TANGO6 ZFX ZNF516 DNAJC6 LRRFIP1 TEP1 CSGALNACT2 RNF19B FER1L6 HBA1 NHERF4 MCAT CHDH CCDC30 KRTAP9-4 VRK3 CAMTA1 DST ARL13B DMWD COL4A6 ZBED8 NSUN3 PYROXD2 COL4A2 SWSAP1 AREL1 WASF2 KHDC4 ZNF614 AK9 GJB3 SLC25A18 GLI3 CDK7 TRIB2 DYSF GRM4 CLNK AGFG1 TBCE TECTA EMC8 ANOS1 NACA PARP16 SLC4A4 KIF26A PIP5K1C QRSL1 DOCK2 PBX2 PNMA5 PABIR2 SACM1L PAK1 CIT ZNF835 NCOR1 ZNF891 RPL18 TRAT1 KLC4 ZNF652 PLA2G3 MICAL2 HMG20B ABCC1 CCDC149 GPAM A2M RAPH1 MED23 UNC13C YDJC CEP350 HEATR5B NT5M BNIP5 THOC2 PSMD1 ASXL3 VHL SLC75A1 IL32 NUTM2B PMM1 IL4R AFTPH C5 CGNL1 ZNF99 ITPKC TWSG1 CRYBG3 PARP14 ETFB PYGM ATXN7L2 TXNDC11 DCDC1 MRC2 ABCA1 DNAH6 TPO GTF3C1 PPIAL4G CPEB4 TAF15 AMER3 PROM1 PPP1R15B ZNF335 VPS13A TP53BP1 MYCBP2 KDM4B DDX11 ANKRD11 PCDH11X FBF1 EIF2B2 WWTR1 SAP30L CPLANE1 SMG7 MPHOSPH8 PRR30 QPRT CHRDL2 HERC3 ARHGEF4 OR2L13 IFT172 ARID4A DRAM2 HGS INSM1 RC3H1 RFX1 SMAD3 VWA3A UPK1B ZSCAN10 SPHK2 HAUS5 ABCC3 ADGRL4 OR6B3 ME1 DNAH11 RBBP8NL DNAJC22 GBF1 GPR137C AMBP RAD9A MAN2B1 ERVV-2 CDON KMT2A ADCY5 RGSL1 PRDM10 NIPA2 TTBK1 FBXL14 CRAT UPF1 NXF1 TMEM132A NOTCH2 SYDE2 RTN4 TENM2 SBNO2 CHST6 MYH7 NAPA FAF2 NAGPA RYR2 GARIN6 BEST1 CDKN1A SNTA1 OR5M1 CLCN3 EPPK1 POLR2E MARK2 KYNU LEF1 ETV5 ISX EVPL PLD4 ABCG5 DSC3 OTOG DMPK ZGPAT FSIP2 ATF2 TRIP6 BSN TSC1 TTN CAPN11 HLTF MAU2 BTBD1 EML5 PTCHD4 NPEPPS RNASE12 SPRED2 NPSR1 PDZRN3 C1QTNF9B TCHHL1 THEM6 ZNF416 MUCL3 CORO2B KIAA0825 FGF14 MYO5B AGRN MLYCD TSR2 WDR55 DGCR8 KDM3A ZNF414 MYO16 PCCB ZNF804A SLC25A13 PHGDH LMNB1 MUC17 OR2B6 RASAL2 KLHDC7A PANK1 MRPL36 CYB5B MATR3 EP300 NEK4 DIP2A NUSAP1 UTP4 USE1 KRT32 CD101 SULT1A2 XPO7 AGMAT MED13L PCDH8 ARHGAP12 SNTG1 DNAJB8 RBM19 ACE ELAC2 XYLB PTPRF DOCK9 HSPA8 ZNF385D LRRC58 SULF1 KLHL8 DNAH3 FOXR2 SF3B4 SYNM CACNA1C DNAJB11 HTR1A KIF17 PPRC1 GRIK5 OR6F1 FGF8 GALNT12 NCOA7 ELMOD2 TTF1 NR2E1 SFPQ AKR1C1 CDKL2 BEND6 IFFO1 MYRIP PTPRN2 LONP2 PLXDC2 CPS1 VILL HIPK4 HCN2 ZNF34 SYNC NPY1R LRFN2 DNAH12 KIF5A XIRP2 ENPEP LACC1 WDR26 SPTLC3 KRT26 RAB34 HMX3 HES2 MOGAT2 CIP2A GSE1 CCDC43 INPP5E

Column: 41467_2020_16546_MOESM6_ESM.xlsx-Data_S3-Data_S3_Gene_list_for_targeted_sequencing
Caption: deep targeted sequencing (average 500X coverage) (Supplementary Data 2) of 254 known cancer driver genes1**3**  Supplementary Data 3
Genes (252): EZR MET STK11 OMA1 DIS3 STX2 B2M TENT4B EIF2S2 TSC1 MYB ARID5B TNF OTUD7A ZNF483 ERBB2 SELP EPHA2 PTPN11 ADNP SIRT4 POU2F2 MYOCD CUX1 SOS1 ZRANB3 NF1 RUNX1 PRDM1 SMAD4 CAP2 SLC1A3 ZNF471 APOL2 CDKN2A BABAM2 PCBP1 SEPTIN12 CCDC120 RPS15 DNER FAT1 PBRM1 RPS2 TPX2 IL7R PPP2R1A KRAS PLCG2 MAP2K4 TBL1XR1 H3C2 PPP6C LCTL IDH2 CCDC6 ZFHX3 WT1 TP53 CCND1 ACVR1B FOXQ1 CDC27 ALK PPM1D NFE2L2 XIRP2 CD79B ANK3 PHF6 OR52N1 VHL ERBB3 H1-4 TAP1 GPS2 BAP1 AXIN2 SMARCA4 FLT3 ELF3 NCOR1 TXNDC8 MORC4 QKI PDCD2L TBC1D12 MYCN TGFBR2 SNX25 POU2AF1 NTN4 AJUBA GNA13 MGA SOX17 ALPK2 OR4A16 MXRA5 CDKN1B BHMT2 RXRA MAP2K1 POLE INPPL1 ODAM CDK4 IPO7 ING1 TCP11L2 TENT5C ARID1A DDX5 PDSS2 TBX3 ATP5F1B DDX3X NUP210L U2AF1 GATA3 WHR1 SMARCB1 SERPINB13 ERCC2 FGFR2 ARHGAP35 PTEN CASP8 BRCA1 SPEN MAP3K1 CNKSR1 SACS ZNF750 RB1 RAB40A KDM5C TP53BP1 SMAD2 FOXA1 CARD11 CTNNB1 MED23 FGFR3 IRF4 MTOR IRF6 GOT1 BCLAF1 CDKN1A SETDB1 TIMM17A CDK12 RBM10 SETD2 DIAPH1 SMC1A HLA-B HRAS SGK1 CD1D ZNF620 C3orf70 BRAF ZNF180 MYD88 ALKBH6 NRAS SLC26A3 GNPTAB WASF3 CHD4 MPO RIT1 CREBBP NBPF1 CUL4B KEAP1 CIMIP2A IDH1 RAC1 SRSF2 APC CBFB AZGP1 ASXL1 FBXW7 STAG2 KMT2A SMC3 KEL RPL5 BCOR HLA-A FLG CD70 XPO1 PIK3R1 DNAH12 ATM SLC44A3 RHOA TNFRSF14 AKT1 RSBN1L CEBPA SLC4A5 RHEB HSP90AB1 RAD21 KIT TCF7L2 ARID2 DNMT3A KLHL8 ASXL2 INTS12 NSD1 MBD1 CEP76 CDH1 TTLL9 MAP4K3 NOTCH1 EP300 EZH1 MUC17 TRIM23 RASA1 SF3B1 TRAF3 KMT2C KDM6A EZH2 FGFBP1 ACO1 GUSB CTCF MICAL2 EGFR PIK3CA TET2 FRMD7 ITPKB ELOC CHD8 MED12 COL5A1 CNBD1 SPOP H4C5 NPM1

Column: 41467_2020_16546_MOESM16_ESM.xlsx-Data_S13-Unnamed_29
Caption: (e.g., pRCC1_1671_08 in Fig. 4b); some had SVs clustered in a hotspot (Supplementary Fig. **13**)  Supplementary Data 13
Genes (10): SKIC3 SGCD KIAA1328 CNBD1 HDAC9 VPS13A SAMTOR FOCAD UACA AGBL1

Column: 41467_2020_16546_MOESM9_ESM.xlsx-Data_S6-Unnamed_6
Caption: additional rare variants, one per tumor (e.g., TP53, MET, EGFR, among others, Supplementary Data **6**)  Supplementary Data 6
Genes (17): MSH6 EGFR POLE BRIP1 PALB2 MRE11 ATM MEN1 PTCH1 MET TP53 RECQL4 WT1 MSH2 BLM CHEK2 RAD51B

Column: 41467_2020_16546_MOESM14_ESM.xlsx-Data_S11-Unnamed_8
Caption: (LOH)18,29 and were able to infer the timing of some driver mutations (Supplementary Data **11**)  Supplementary Data 11
Genes (7): KMT2C MNX1 NACA PLCG1 SMARCB1 NEFH ETV5
